Paper: PMC6700116
Gene lists read by software from the paper's tables and supplementary files (Rummagene). Names were converted to human gene symbols, whatever the organism studied; row order is not kept.

Column: 41467_2019_11493_MOESM7_ESM.xlsx-Supplementary_Data_4-Differentially_expressed_genes_between_cancer_vs_immune_cells
Caption: A2B5+, BRAF fusion-associated clusters to the tumor-associated cells in the other three clusters (Fig. **4**)  Supplementary Data 4
Genes (217): AIF1, HAVCR2, LAPTM5, FEZ1, THY1, GRIA2, OMG, SCRG1, CLU, SOX8, UCP2, HLA-DMB, ATP1B2, PLCB2, RGS1, FCER1G, TMSB4X, SHISA4, ACSL1, FPR1, NLGN1, HCLS1, CAPG, FCGR3A, ASCL1, FYB1, CNP, LMF1, MAGED4B, FCGR2A, SYK, TYROBP, PHYHIPL, PCDH9, PDGFRA, BMERB1, UCHL1, NTM, PMP2, RASSF5, SRGN, S100B, ITGB2, FXYD6, HLA-DRA, CXCR4, TRIB1, GPR34, MAP1B, ARHGAP45, AZGP1, GGA2, CX3CR1, SELPLG, COL9A3, GPM6B, SERPINE2, TNR, CYBA, BMP7, ARPP21, TLR2, CPE, MT3, TYMP, IL10RA, MAGED4, SKAP2, BAALC, APBB1IP, SPOCK1, CHAD, LHFPL3, CD69, CD14, HLA-DPA1, GPX1, SGCB, DNER, EMP2, TSC22D3, CLIC1, MLLT11, SRI, CD37, SCD5, BCHE, BAMBI, EPN2, SDC3, GPR183, LSAMP, CMYA5, HLA-E, APBB1, GPR65, MSR1, MARCKSL1, CYBB, TUBB2B, PLAUR, CD83, FTL, IFITM2, COL9A1, PARVG, TSC22D1, CNN3, TF, BCAN, MGLL, GAPDH, GPR132, DPP6, ALDOC, NPDC1, ITGAX, NOVA1, EFHD2, C4A, EHD3, HIP1R, TMEM52B, ATCAY, HLA-DQB1, THBS4, GOLM1, LAIR1, COL20A1, PHLDB1, HLA-DRB5, MS4A6A, GPRC5B, PCDHGC3, PSAT1, MATN2, PHGDH, ALOX5AP, ARHGDIB, TBXAS1, GFAP, FERMT3, CCL4, PTPRC, PTN, MMP16, SPARC, CLEC7A, CYTH4, HLA-DQA2, CD74, HLA-DMA, PLPPR1, KCNQ2, HCST, SORBS1, MICU1, TRIM2, STK17B, ARPC1B, C3AR1, P2RY13, AGAP1, OLIG1, FAIM2, RNASE6, ABI3, MAP3K8, AFAP1L2, PCSK1N, TUBA1A, PLEKHB1, SNX22, PLD4, CASP1, CNTN1, MCL1, KAZN, LCP2, PLLP, OLIG2, VAT1L, S100A11, VSIR, DOCK8, RAB31, GNG12, NR4A2, CTSS, HLA-DRB1, PCBP4, EDIL3, LY86, NTRK2, COL11A1, PTPRZ1, PCDH15, NEU4, GPR37L1, KHDRBS3, LYN, APOD, MS4A7, CSPG5, BEX3, BST2, ELF1, RNASET2, THEMIS2, DKK3, CD53, GRIA4, FHL1, NRCAM, BEX1, ARHGAP4, SOX10

Column: 41467_2019_11493_MOESM9_ESM.xlsx-Supplementary_Data_6-Gene_programs_identified_in_pilocytic_astrocytoma_tumor_cells
Caption: or genes expressed in mature astrocytes (e.g., B2M, APOD, Fig. 5a and Supplementary Data **6**)  Supplementary Data 6
Genes (41): AHI1, PCDH9, FOSB, CREBZF, SNRNP70, EGR1, WSB1, GRIA2, PNISR, NPIPB5, TRIO, DST, MCL1, MICALL2, SRRM2, PHLDB1, COL16A1, BAZ2B, FOS, RBM25, CC2D1A, ANKRD36, CCNL2, HIP1R, JUN, GOLGA8A, LUC7L3, JUND, ARGLU1, KAT2A, CHKA, ANKRD20A1, GOLGA8B, LUC7L2, JUNB, TNK2, COL9A1, LMF1, ANKRD36B, IER2, MMP17

Column: 41467_2019_11493_MOESM9_ESM.xlsx-Supplementary_Data_6-Unnamed_1
Caption: or genes expressed in mature astrocytes (e.g., B2M, APOD, Fig. 5a and Supplementary Data **6**)  Supplementary Data 6
Genes (50): CFL1, ITM2B, SARAF, TSPAN7, ANXA5, B2M, CD63, IFI6, S100B, ITM2C, DKK3, CPE, TMEM59, LGALS3BP, APOD, HLA-A, LGALS1, RARRES2, COX6A1, HIGD1A, MYL12B, ALDOA, PPIA, CD59, GPM6B, SNX3, SKP1, RAC1, TMBIM6, PCSK1N, NDUFB2, DBI, GABARAPL2, SPARC, SERPINE2, BEX3, CLU, PFN1, DHRS7, NDUFA13, RAMP1, MARCKSL1, PRDX2, TSPAN3, RHBDD2, PTN, TPI1, CST3, LDHB, BSG

Column: 41467_2019_11493_MOESM9_ESM.xlsx-Supplementary_Data_6-Unnamed_2
Caption: or genes expressed in mature astrocytes (e.g., B2M, APOD, Fig. 5a and Supplementary Data **6**)  Supplementary Data 6
Genes (34): BORA, PCDH10, FGF5, LY75, QKI, KANSL3, MAP3K20, GPRIN3, GLYR1, DAPP1, GPR65, ADGRV1, FYCO1, SCRN1, NEB, SENP1, RALGAPB, TARP, FANCC, ZNF765, GPD1L, VNN2, CSDE1, MME, AHNAK2, PKD1L1, SERINC1, TMEM144, CERS6, GUCY1A2, PEX12, KLHL5, P2RY14, CTNNB1

Column: 41467_2019_11493_MOESM6_ESM.xlsx-Supplementary_Data_3-Unnamed_7
Caption: cells19,20,22. Indeed, we also found evidence of immune cells within our scRNAseq data (Fig. **3**)  Supplementary Data 3
Genes (158): ACAP1, LILRB4, S100A4, TREM2, SELPLG, SLC2A5, G0S2, TRIB1, HLA-C, CD69, IL32, CD14, TM6SF1, OAZ1, GPR183, SRGAP2, IFITM2, HLA-DRB1, ZFP36L2, HCAR2, CORO1A, S100A12, LAIR1, HLA-DRA, CCL5, CD83, ETS1, SYK, SKAP1, NR4A3, RASGEF1B, PLEK, NCF1, B2M, OLR1, GAS6, NFKBIA, HLA-DPA1, B3GNT5, ADAM28, APBB1IP, CPVL, MNDA, TC2N, GPR34, SAMSN1, MS4A7, CD3E, RAC2, VSIG4, FTH1, GNA13, CD52, PNRC1, SCIN, GPX1, CD74, MEF2C, ZAP70, NR4A1, HLA-B, C3, CD53, CSF1R, GMFG, CD96, TYROBP, TMSB4X, NCF2, PRKCH, HLA-DMB, S100A9, LAT2, GIMAP7, HLA-DRB5, PLAUR, IFITM1, CCL4, EEF1A1, GZMA, LY86, RHBDF2, CD6, CCL3, CYBA, FPR2, FTL, OTUD1, CSF2RA, RPS19, LPCAT2, HLA-DQA1, CST7, ACSL1, FCGR2A, OGFRL1, CD84, FPR1, CNN2, MYL12A, ARHGDIB, RNASET2, CD3D, PTPN6, H3-3A, GZMM, SERPINA1, CLEC7A, C3AR1, IL2RG, CD2, LAPTM5, FCAR, TENT5C, IFI30, S100A11, CTSB, SELL, MSR1, VNN2, FCGR3A, IL18, CXCL8, LCK, CD55, NLRC3, CD247, PLXDC2, HAVCR2, HLA-DMA, SOD2, AIF1, TREM1, CXCR4, S100A8, MXD1, AQP9, ETS2, FCER1G, NFKBID, TMC8, CD3G, CTSH, SLC1A5, RILPL2, CD68, PLD4, MAP3K8, NPC2, SRGN, TBC1D10C, SERPINB9, LAT, A2M, STAT4, STOM, TBXAS1, ADAP2
